Source: Rummagene, which extracts columns of genes from supplementary tables. Genes are given as human symbols even where the study used another organism, and not in the table's order.

Genes (46): AKR1C2, AKR1C3, BMF, CAPN2, CCND1, CDC6, DDIT4, DHRS3, ELF3, ERBB2, FOXA1, G6PD, GPRC5A, GRB7, GRHL2, GSG1, HNRNPL, ID1, IKBKG, IKZF3, IRF2BP2, KLF5, KLF6, MBIP, MIEN1, MIPOL1, MYC, NKX2-1, PAX9, PGAP3, PIK3R1, PNMT, RAPGEFL1, RARA, SCNN1A, SEMA3C, SLC1A5, SLC25A21, TCAP, TGIF1, THBD, TNFRSF1A, UBAC2, WIPF2, ZC3H4, ZPBP2
Column: 41467_2024_50387_MOESM4_ESM.xlsx-H2170-gene_names

Genes (66): ACTG1, ALG3, ANGPTL2, ANKEF1, ASB6, ASPH, B4GALNT3, BAHCC1, BCL2L1, C12orf57, C14orf93, CBX4, CCNL1, CDCA3, CDH24, CLVS1, DCP1B, E2F1, ECE2, EDN2, EMG1, ERC1, FBLN1, FOXJ2, GAPDH, GOLT1B, GRAMD4, GSE1, HNRNPC, IER5L, IFT70A, KAZALD1, KCNQ2, KLHL42, LPCAT3, LRRC23, MAP2K3, MFNG, MLF2, MRPS35, MYC, NCS1, NECAP1, NFAM1, NHLH2, NOL4L, NOTCH1, P3H3, PEX10, PHB2, PSMB5, PTMS, PTPN6, RALGDS, RECQL, SLC2A3, SPSB2, SPSB4, STXBP1, TPI1, UMODL1, USP5, WNK1, WNT4, ZFAND3, ZNF219
Column: 41467_2024_50387_MOESM4_ESM.xlsx-H2171-gene_names

Genes (35): ATXN1, BACH2, CALM1, CAPZA1, CCNL1, CDKN2A, DMRTA1, E2F3, FGGY, FOXG1, GSK3B, INSM1, IRF2BP2, KCNA1, KLF7, KMT2E, LRATD2, LURAP1L, LY6H, MAP3K20, MSANTD4, MTDH, MYC, NFIB, NRXN1, OXR1, PDE4D, PDGFC, PFN2, PRRX1, RALYL, RIOX2, RPA3, ST7L, STAG1
Column: 41467_2024_50387_MOESM4_ESM.xlsx-H446-gene_names

Genes (358): ABHD12B, ACTN4, ACTR3, ADAM10, ADAMTSL1, ADO, ADRA2C, AFAP1L2, AIFM2, AKAP8, AKR1A1, AKR1C1, AKR1C2, AKR1C3, ALDH3A1, AMOT, APCDD1, APIP, APP, ARID2, ARID5B, ARL4A, ARL4C, ARMH1, ARRDC3, ARTN, ASAP1, ATF7IP, ATG101, ATP1B1, ATXN1, AVL9, AXIN2, B3GALT2, BAHCC1, BAMBI, BCL2L1, BCL6, BHLHE40, BRD7, BTG1, C9orf72, CA8, CACYBP, CADM1, CADPS, CALML3, CAP1, CASZ1, CBX4, CCBE1, CCDC82, CCND1, CCNL1, CD44, CDC42EP4, CDK6, CDK8, CDKN2A, CDV3, CEMIP, CENPO, CEP57, CHD2, CHGB, CHL1, CHML, CHN2, CILK1, CNN3, CNOT8, COX4I1, CPA5, CPPED1, CSNK1A1, CXCL14, CXCR4, DARS1, DBX1, DCSTAMP, DDIT4, DLX1, DPYSL3, DUSP6, EFCC1, EIF1, EIF4A2, EIF4E, EIPR1, EMC8, EMP2, EPAS1, ETV5, FAM43A, FAM76B, FBXO9, FGF19, FGF3, FGFR1, FGFRL1, FGGY, FOXA2, FOXN3, FOXP1, FOXQ1, FRAS1, FSCN1, FZD1, GALNT10, GALNT6, GCLC, GCNT1, GLUL, GOLIM4, GPR155, GRM8, GSE1, GSTA4, HAPSTR1, HAS2, HAS3, HDAC4, HECTD3, HES1, HIPK2, HLX, HOXA1, HPS4, HTATIP2, HUNK, ID1, ID2, ID3, ID4, IGFBP3, IGFBP5, IRF2BP2, IVNS1ABP, JPH1, JRKL, KCNE3, KCNJ10, KDM4A, KIF26B, KITLG, KLF3, KLF4, KLF5, KLF7, KLF9, KLHL42, KMT2E, KREMEN1, KRT19, LAMC1, LHFPL6, LHX1, LIPT2, LMCD1, LMO4, LRATD2, LRIG1, LRP5, LRRC20, LRRK1, LRRTM1, LSG1, LSM5, LYPLAL1, MACROH2A1, MAFG, MALT1, MAML2, MAML3, MAN2A1, MAP4K3, MBTPS2, MDM4, METAP1, MID1, MKRN3, MLEC, MMD, MRPL48, MSI1, MSI2, MSRB2, MTMR2, MUTYH, MYC, MYCL, MYLIP, MYO1E, NAA30, NAV2, NEBL, NEDD9, NET1, NKD1, NOL4L, NRCAM, NSMAF, OPN3, PAK1, PCDH19, PDCD10, PDE4D, PDHA1, PDHX, PFN2, PHLDA1, PIPOX, PLAGL2, PMEPA1, POFUT1, POU3F2, POU3F3, PPP1R3B, PRDX1, PRMT3, PROSER2, PROX1, PRR14, PRR15, PSMD7, PSMG4, PTGER4, PTMA, PTPRE, PTPRZ1, PTRHD1, PTX3, QPCT, RAD21, RAI1, RASD1, RASL11B, RBM12B, RBP1, RCAN1, RELL1, RERE, REV3L, RFK, RNF220, RNF43, RUNX1, SALL3, SAT1, SATB2, SCAF4, SCNN1A, SDC1, SEMA6A, SEPTIN9, SERPINI1, SETD1B, SETD5, SEZ6, SEZ6L, SH3BP4, SHB, SHF, SHISA9, SHROOM3, SLC1A5, SLC25A13, SLC2A1, SLC35F5, SLC39A10, SLC4A8, SLC6A9, SLC7A5, SLC7A6, SLC8A1, SLCO3A1, SLIT3, SMS, SMYD2, SNRPE, SNTB1, SNX25, SORBS2, SORL1, SOX13, SOX2, SOX21, SOX4, SOX9, SP5, SPEN, SPP1, SPRY4, SREBF1, SRRD, SRSF1, ST3GAL3, STAG1, STC2, STOX2, SUPT4H1, SYK, SYT7, TARS1, TBL1XR1, TBX3, TBXAS1, TCF12, TCF4, TCF7L2, TFAP2A, TGFB2, TGIF1, TLE3, TM4SF1, TM9SF4, TMEM128, TMEM161B, TMEM44, TMEM53, TNFRSF19, TNKS, TNRC18, TOE1, TRA2B, TRAPPC12, TRPM3, TRPS1, TSC22D1, TSHZ2, TSKU, TSPAN5, TTC9, TUBB2B, UCK2, UROD, USP28, VEGFA, VEPH1, VGLL3, VGLL4, VMA21, VSNL1, VWA2, WASHC3, XBP1, XXYLT1, YWHAZ, ZBTB16, ZFHX3, ZNF213, ZNF217, ZNF385B, ZNF503, ZNF608, ZNF703, ZNRF3, ZSWIM5
Column: 41467_2024_50387_MOESM4_ESM.xlsx-H520-gene_names

Genes (84): ADARB1, AKT2, ANGPTL2, ANP32A, ARID1B, ARSG, ATP2B3, ATP5PD, BTBD17, C14orf93, CCDC33, CCDC85C, CCNL1, CERKL, CHD2, CHST8, CXCR4, E2F1, EDN2, EML5, EYA2, GABBR2, GLCE, GPR142, GRM4, GSE1, GSK3B, GTF2A1, HEY2, INSM1, IRF2BP2, JARID2, KCNG4, KCTD17, KCTD2, LIPC, LMO1, LMTK1, LOXL1, MAP1B, MARCKS, MAU2, MYC, NCOR2, NECTIN1, NEUROD1, NEUROD4, NHLH2, NOL4L, NTNG2, OLFM1, PDRG1, PIPOX, PLCL2, PLEKHA6, PLEKHH1, POLR3E, PSMB5, PTMA, PVALEF, RAB37, RAI1, RHBDL3, RIOX2, RPS14, RUNX1T1, SEPTIN9, SEZ6, SHF, SIPA1L3, SLC16A6, SMIM20, SOCS1, SPSB4, STC1, STMN1, SUGP1, TMEM63C, TNIK, TOB2, TRIM9, TTC7B, WDR87, ZDHHC22
Column: 41467_2024_50387_MOESM4_ESM.xlsx-H524-gene_names

Genes (50): AMN1, CABLES1, CABP7, CCBE1, CUEDC1, DDX11, DLG2, DLX5, DLX6, EFNA5, ETFBKMT, FIGN, FOXA1, FOXA2, GADD45G, GAS2, GGACT, HEY2, HOXA9, INSM1, IPO8, IRF2BP2, IRF2BPL, KCNA1, KCNB2, KCNMB2, KLF13, KLF7, KLHL14, MAP1B, MPPED2, MYCN, NELL1, NEUROD4, NOL4, NR2F1, PCDH9, PERP, PTGR3, SETBP1, SINHCAF, SMAD7, SNAI2, TEX9, TMEM161B, TSHZ1, YWHAZ, ZIC2, ZIC5, ZNF706
Column: 41467_2024_50387_MOESM4_ESM.xlsx-H69-gene_names

Genes (1141): AAGAB, AAK1, ABCA12, ABCC2, ABHD17C, ABHD4, ABI1, ABITRAM, ABL1, ABL2, ABLIM3, ACOT7, ACSL3, ACTA2, ACTN1, ACTN4, ADAM17, ADAM9, ADAMTS3, ADGRF1, ADGRF3, ADGRF4, ADIRF, ADK, ADM, ADNP, ADORA2B, ADRA1B, ADRB2, AFAP1, AFAP1L2, AFF1, AHCY, AHDC1, AHNAK, AHR, AIG1, AK3, AKAP13, AKIRIN2, AKR1B15, ALCAM, ALKBH5, ALOX5AP, AMN1, AMOTL1, ANAPC13, ANAPC15, ANAPC16, ANG, ANKHD1, ANKHD1-EIF4EBP3, ANKRA2, ANKRD12, ANKRD22, ANKRD28, ANKRD50, ANO1, ANXA1, ANXA11, ANXA2, ANXA4, AOPEP, AP1AR, AP2S1, AP4S1, APBB2, APOBEC3B, APOLD1, ARF6, ARHGAP18, ARHGAP21, ARHGAP29, ARHGAP42, ARHGAP5, ARHGEF17, ARHGEF28, ARHGEF3, ARHGEF37, ARID1A, ARID1B, ARID2, ARID5B, ARL4C, ARL6IP5, ARL8B, ARPC1A, ARRDC3, ARRDC4, ARSI, ARSJ, ARTN, ASAP1, ASCC1, ATF3, ATF7, ATF7IP, ATL1, ATL2, ATP10D, ATP1A1, ATP2B4, ATP2C1, ATP5MC1, ATXN1, AVPI1, B4GALT1, BACE2, BAG1, BAG3, BAIAP2, BAZ2B, BCAP29, BCAR1, BCAR3, BCL10, BCL2L1, BCL6, BCL9L, BCO2, BHLHE40, BHLHE41, BIN3, BIRC3, BLCAP, BLZF1, BMAL2, BMP5, BMX, BNC1, BRD4, BTBD7, BTBD9, BTG3, BTG4, BZW1, C12orf71, C1GALT1, C1orf116, C4orf36, CA2, CALD1, CALM2, CALML3, CALML5, CAMK2D, CAMK2N1, CAP1, CAPN2, CAPNS2, CAPZA1, CARD10, CARMIL1, CAST, CAV1, CAV2, CAVIN2, CBR4, CCDC80, CCDC85C, CCNA1, CCND1, CCND2, CCNL1, CCNY, CCP110, CD55, CD59, CD9, CDC42EP1, CDC42EP3, CDCP1, CDH13, CDH3, CDK13, CDK17, CDK6, CDKN1A, CDKN2B, CDS1, CDYL, CEBPB, CEBPG, CELSR1, CELSR2, CEP290, CEP63, CFAP144, CFAP20DC, CFLAR, CHD1, CHD9, CHIC2, CHMP5, CITED2, CKAP2L, CKAP4, CLASP1, CLDN1, CLDN16, CLIP4, CLK4, CLMN, CLOCK, CLTRN, CMIP, CNOT2, COBLL1, COL16A1, CORO1C, CPA4, CPD, CPEB2, CPEB3, CREB1, CREBL2, CRIM1, CSNK1A1, CSNK1E, CSRNP1, CSTF3, CTBP2, CTDSPL, CTSC, CUTA, CXCL1, CXCL2, CXCL3, CXCL6, CXCL8, CYP1B1, CYP3A4, CYP3A7, CYP3A7-CYP3A51P, CYSTM1, DAAM1, DAB2, DAPP1, DARS1, DCBLD2, DCUN1D3, DDIT4, DDR1, DDX47, DDX54, DDX60, DEDD2, DEF6, DENND2C, DENND4A, DERL1, DHRS3, DHRS7, DHX15, DIP2B, DKK1, DLG1, DOCK5, DOCK9, DOP1A, DPYD, DPYSL2, DR1, DSC2, DSC3, DSE, DSG2, DSG3, DSP, DST, DUSP1, DUSP10, DUSP14, DUSP4, DUSP5, DUSP6, DUSP7, DYNLT1, DYRK3, E2F7, ECH1, EDEM2, EDN1, EEF1A1, EFEMP1, EFNA5, EFR3A, EGFR, EHBP1, EHD4, EIF1, EIF2AK3, EIF4E, ELF3, ELL2, ELP1, EMP1, ENC1, ENKUR, ENO1, ENOPH1, ENSA, EPAS1, EPB41L4B, EPHA2, EPHB3, EPS8, EPSTI1, ERBIN, ERC1, ERCC1, ERG, ERGIC1, ERH, ERN1, ETS1, ETS2, ETV6, EVA1A, EVC, EVC2, EXPH5, EXT1, F2R, F2RL1, F3, FAM53B, FAP, FARS2, FAS, FAT1, FAT2, FBLIM1, FBLN1, FBXL5, FBXO32, FEM1B, FER, FGD6, FGF2, FGFBP1, FGGY, FHDC1, FHIP1A, FHL2, FIGN, FJX1, FKBP10, FLRT2, FLRT3, FMNL2, FN1, FNDC3A, FOSB, FOSL2, FOXK1, FOXN2, FOXO3, FOXP1, FRMD6, FRMD8, FST, FTH1, FUBP1, FUT8, FYB1, GAB1, GADD45A, GALNT3, GALNT5, GALNT7, GAREM1, GATA3, GATAD2A, GBP6, GCLC, GDE1, GEM, GEMIN8, GFOD1, GGCT, GLCCI1, GLRX5, GMNN, GMPPA, GNAI3, GNAL, GNB1L, GNB5, GNPDA1, GOLGA4, GPC1, GPC6, GPD2, GPR176, GPR87, GPRC5A, GRAMD2B, GRB7, GRHL3, GRIA1, GRPEL2, GSAP, GSDME, GSG1, GSK3B, GSN, GTF2A1, GTF2F2, HACD2, HADHA, HADHB, HAPSTR1, HAS2, HDAC9, HDLBP, HEBP1, HECTD1, HERC3, HERC4, HES1, HEY1, HIGD1A, HIVEP1, HIVEP2, HK2, HLA-DOB, HMGA2, HMGXB3, HNRNPA0, HNRNPA3, HNRNPD, HNRNPDL, HNRNPUL1, HOATZ, HOXA1, HOXA2, HOXA4, HOXA5, HRH1, HS3ST1, HSP90B1, HSPBAP1, HTR7, IARS1, IER2, IFFO2, IFIT3, IFRD1, IGF1R, IGF2R, IGFBP3, IKZF2, IL18R1, IL1A, IL1R2, IL1RAP, IL1RN, IL20, IL24, IL33R, IL4R, IL6, IL6R, INHBA, INSIG1, INSIG2, IPPK, IQCH, IRF2, IRF2BP2, IRF2BPL, IRF6, IRGQ, IRS1, IRS2, IRX1, IRX5, ISCA2, ISCU, ITGA2, ITGA6, ITGB1, ITGB6, ITGB8, ITGBL1, ITM2B, IVL, IVNS1ABP, IWS1, JAG1, JAK1, JARID2, JMJD1C, JMY, JUN, KANK1, KANSL1, KBTBD6, KCMF1, KCTD4, KHDC4, KIF13A, KIF14, KLF10, KLF3, KLF5, KLF6, KLF7, KLHL2, KLLN, KMT2E, KPNA1, KPNA7, KRCC1, KRT10, KRT15, KRT16, KRT17, KRT28, KRT39, KRT5, KRT6A, KRT6B, KRT7, KRT75, KRT8, KRT81, KRT83, KRT84, KRT85, KRT86, KRTAP1-5, KRTAP2-2, KRTAP2-4, KRTAP3-2, KRTAP4-6, KRTAP4-8, KTN1, KYNU, LAMA3, LAMB3, LAMC1, LAMC2, LAMTOR1, LAPTM4A, LARP6, LCA5, LCOR, LEKR1, LEPR, LEPROT, LETM2, LGALS3, LHFPL2, LIMD1, LIMS1, LINGO2, LIPG, LITAF, LNX1, LPCAT2, LPXN, LRATD1, LRATD2, LRIG3, LRP12, LRRC1, LRRC20, LRRC49, LRRFIP2, LTA4H, LURAP1L, LYN, LYRM1, LYRM4, LYST, MAF, MAFF, MAGEF1, MAL2, MALT1, MAML2, MAML3, MANBAL, MAP2, MAP3K14, MAP3K20, MAP3K9, MAP4K3, MAP4K4, MAP4K5, MAPK6, MARCKS, MARK1, MAST4, MBNL1, MBP, MCFD2, MEAK7, MECOM, MED18, MEF2A, MET, METAP1, METTL27, MEX3C, MIA, MICAL2, MICALL1, MIDEAS, MKLN1, MNT, MOB3B, MORC2, MPRIP, MR1, MREG, MRPS23, MRPS24, MRPS35, MRTFA, MSMO1, MTNR1B, MTUS1, MXD1, MYBL1, MYC, MYEOV, MYH16, MYO10, MYO1B, MYO5B, MYOF, MYSM1, N4BP1, NAA15, NABP1, NAMPT, NAV2, NBL1, NCOA7, NDFIP2, NDRG1, NDST1, NDUFC1, NECTIN1, NEDD4, NEDD4L, NEDD9, NEMP2, NET1, NFAT5, NFE2L2, NFIB, NFIL3, NFKBIA, NFKBIZ, NFX1, NHS, NHSL3, NIBAN2, NIPBL, NIT1, NME7, NNMT, NOD2, NOL12, NOTCH1, NPAS2, NPC1, NPC2, NR1D1, NR2F2, NR3C1, NR4A1, NR4A2, NRG1, NRP1, NRP2, NSD3, NSFL1C, NT5E, NTN4, NWD1, OAF, ODC1, OFD1, OLR1, OPA3, OR10S1, OSBPL3, OSER1, OSMR, OXSR1, P3H4, P4HA2, PACSIN2, PALS1, PANX1, PARD6B, PATL1, PAWR, PCBP1, PCDH7, PCDHGC3, PCMTD1, PDCD4, PDE1C, PDE4D, PDGFA, PDGFC, PDLIM4, PDP1, PDXK, PEDS1, PEDS1-UBE2V1, PELI1, PER2, PERP, PFDN1, PFDN2, PFKFB2, PFKFB3, PFN2, PGAP1, PHLDA1, PHLDA2, PHLDA3, PHLDB2, PICALM, PIGC, PIGP, PIK3C2G, PIK3R1, PKD2, PKIB, PKM, PKP1, PLA2G6, PLA2G7, PLAU, PLAUR, PLD1, PLEKHA5, PLEKHA6, PLEKHG3, PLEKHG5, PLK2, PLOD2, PMEPA1, PNPT1, POLR1G, PPARD, PPFIBP1, PPP1CB, PPP1R12B, PPP1R13L, PPP1R14C, PPP1R9B, PPP2R2A, PPP2R3C, PPP3CA, PPP3R1, PPP4R1, PRDM1, PREP, PRMT2IP, PRMT8, PRNP, PRORP, PRPF38B, PRR11, PRSS23, PSD3, PSME3IP1, PSME4, PSTPIP2, PTEN, PTGS2, PTHLH, PTP4A1, PTPN1, PTPN14, PTPN3, PTPRE, PTPRK, PXDC1, PXN, PYGB, RAB22A, RAB27B, RAB31, RAB38, RAB4B, RAD23B, RAET1E, RAI1, RAI14, RALA, RALGPS2, RAP2B, RAPGEF1, RASSF6, RASSF9, RBBP8, RBCK1, RBM26, RBMS3, RBPMS, RCC2, REEP3, RELL1, REPS1, RFFL, RFX2, RGS20, RHOA, RHOC, RHOD, RICTOR, RIN2, RIPK2, RIPK4, RITA1, RNASE4, RND3, RNF13, RNF141, RNF144B, RNF145, RNF149, RNF19A, RNF19B, RO60, RP1L1, RSPRY1, RTKN2, RTL10, RTL9, RTN4, RUNX1, RXFP1, RXRA, S100A10, S100A11, S100A14, S100A16, S100A2, S1PR4, SACK1B, SACK1F, SART3, SBNO2, SCHIP1, SDC1, SDC4, SDCBP2, SEC61A1, SELENOI, SEMA3A, SEMA3B, SEMA3C, SEPTIN9, SERINC3, SERINC5, SERPINB1, SERPINB5, SERPINB7, SERPINB8, SETD1B, SETD5, SFN, SFR1, SFTPC, SGK1, SGMS2, SH2D6, SH3BGRL2, SH3BP4, SH3PXD2A, SH3RF1, SH3RF2, SH3TC1, SH3TC2, SHOC1, SIK1, SIRPA, SIX4, SKA2, SKAP2, SLAIN2, SLC12A2, SLC16A1, SLC17A5, SLC19A2, SLC20A1, SLC20A2, SLC22A15, SLC25A45, SLC26A2, SLC2A12, SLC2A9, SLC35E1, SLC38A1, SLC39A10, SLC39A9, SLC49A4, SLC6A2, SLC71A1, SLCO3A1, SLFN5, SLPI, SMAD3, SMAD5, SMAD7, SMCP, SMG9, SMIM14, SMIM15, SMIM19, SMIM3, SMURF1, SMURF2, SNAI2, SNX18, SOCS2, SOCS3, SOCS5, SOCS6, SORBS3, SOX9, SPATA4, SPATS2, SPATS2L, SPCS2, SPEN, SPG7, SPIN1, SPINT1, SPP1, SPRED2, SPRY2, SPSB1, SPTBN1, SQOR, SREBF1, SREBF2, SREK1, SRGAP3, SRP72, SRSF8, SSH1, SSR3, ST3GAL5, ST7L, ST8SIA1, STARD4, STBD1, STIM1, STK17B, STK40, STOM, STRN3, STX10, SUCO, SUGT1, SULF2, SUN1, SUPT3H, SVEP1, SVIL, SYNGAP1, SYPL1, SYS1, SYT14, SYTL3, TAB2, TACSTD2, TAF1B, TAGLN2, TBC1D1, TBC1D14, TBC1D8, TBL1XR1, TBX3, TCEA1, TCEANC, TCF12, TCTA, TES, TEX12, TFAP2A, TFAP2C, TGFA, TGFB2, TGFBI, TGFBR2, TGIF1, THAP10, THAP2, THBS1, THEMIS2, THRB, THSD1, TIGD6, TIPARP, TJP1, TJP2, TLCD3A, TM2D2, TM4SF1, TM4SF20, TMCC1, TMCC3, TMEM106B, TMEM154, TMEM165, TMEM184B, TMEM245, TMEM51, TMEM62, TMF1, TMOD3, TMSB10, TMTC3, TNC, TNFAIP3, TNFAIP8, TNFRSF21, TNFSF15, TNFSF18, TNFSF4, TNFSF9, TNIP1, TNKS2, TNS4, TOB1, TOP1, TP63, TPM1, TPP2, TRAF3IP2, TRAPPC2, TRDMT1, TRIB1, TRIB3, TRIM25, TRIM55, TRIO, TRIOBP, TRNP1, TRPS1, TSC22D1, TSC22D2, TSHZ2, TSKU, TSPAN14, TSPAN5, TSPYL1, TTC12, TTC3, TTC39C, TTPAL, TUBB, TUBB6, TUG1, UBA6, UBAP1, UBASH3B, UBE2B, UBE2D3, UBE2H, UBE2V1, UBE3D, UBLCP1, UCHL5, UFM1, UGCG, UGDH, UNC79, UPP1, USP3, USP31, USP34, USP53, USP9X, UTP15, UTP25, VAMP4, VCL, VEGFA, VEZT, VGLL3, VPS18, VPS37B, VWA8, WASL, WDR26, WDR5B, WDR81, WEE1, WWC2, WWTR1, XDH, XRRA1, YAP1, YBX3, YOD1, YWHAG, YWHAH, YWHAQ, YWHAZ, ZBED2, ZBTB17, ZBTB20, ZC3H12C, ZFC3H1, ZFP36L1, ZFP36L2, ZFP91, ZFYVE9, ZHX2, ZMAT3, ZMYND8, ZNF213, ZNF217, ZNF460, ZNF516, ZNF526, ZNF532, ZNF576, ZNF608, ZNF638, ZNF706, ZNF750, ZNF827, ZNRF2, ZP3, ZP4, ZSWIM6
Column: 41467_2024_50387_MOESM4_ESM.xlsx-HMEC-gene_names

Genes (632): ABCC3, ABCC4, ABHD2, ABLIM1, ABLIM3, ABTB2, ACBD4, ACSL5, ACVR1, ADAMTS6, ADAP1, ADD3, ADGRF1, ADGRG1, AFF1, AGAP1, AGAP3, AGR2, AGRN, AHNAK, AHR, ALDH1A1, ALDH4A1, AMIGO2, AMN1, ANXA1, ANXA13, ANXA2, ANXA2R, ANXA3, ANXA4, AP1S3, AP2S1, AP3S2, APOLD1, APPL2, ARF6, ARHGAP18, ARHGAP23, ARHGAP29, ARHGAP32, ARHGAP5, ARHGDIA, ARHGEF10L, ARHGEF12, ARHGEF16, ARHGEF2, ARHGEF28, ARID1A, ARID1B, ARID5B, ARL4A, ARSJ, ASAP2, ATAD2, ATE1, ATF7, ATP1B1, ATP2C2, ATP5MC2, ATP8B1, ATP9A, ATXN1, AXIN2, B4GALT5, BAIAP2, BARX2, BBC3, BCAR3, BCAS1, BCL2L1, BCL3, BCL6, BCOR, BHLHE41, BICRA, BMF, BMP4, BRI3, BTBD19, C15orf62, C19orf33, C1GALT1, C1orf116, C6orf132, C9orf152, CA12, CABLES1, CACNA1D, CALM2, CALML5, CAMK2D, CAPG, CAPN5, CAPN8, CASP2, CASZ1, CBLC, CBX4, CCDC82, CCND1, CD151, CD164, CD2AP, CD44, CD82, CD9, CDC42BPA, CDC42EP1, CDC42EP4, CDCA7, CDH1, CDK6, CDKN1B, CDKN2A, CEACAM1, CEACAM16, CEBPB, CELA3A, CELA3B, CEMIP2, CHD2, CHKA, CHRAC1, CLDN4, CLIC5, CLIP4, CMIP, CPEB4, CRABP2, CRACR2B, CREB3L1, CRKL, CSNK1A1, CTBP2, CTNND1, CUEDC1, CXXC5, CYP1B1, CYP24A1, CYSTM1, DAB2IP, DAPK1, DCBLD2, DDIT4, DEGS2, DENND3, DHRS3, DNAJC4, DTX4, DUSP1, DUSP6, DYNLRB1, DYNLT4, EDN1, EEF1A1, EEIG1, EFHD2, EFNA5, EFNB1, EFNB2, EGFR, EHD4, EHF, EIF1, EIF4A2, ELF3, EML4, ENC1, ENO1, ENTPD6, EPB41L1, EPCAM, EPHA2, EPS8, ERBB2, EREG, ERF, ERMP1, ERRFI1, ETS2, ETV6, EXT1, EZR, FAM47E, FAM91A1, FASTK, FAT1, FBXO32, FFAR4, FGF9, FGGY, FHL2, FKBP2, FLNB, FLOT1, FNIP2, FOS, FOSL2, FOXA1, FOXP1, FOXQ1, FRAS1, FRMD8, FRY, FTH1, FUT4, GADD45A, GASK1B, GATA2, GATA6, GCHFR, GCLC, GCNT3, GDA, GDF15, GFOD1, GLIS3, GLUL, GMDS, GOLPH3, GPRC5A, GPRC5C, GRHL2, GRHL3, GSE1, GSK3A, GSTK1, GTF2I, H2AC7, H3C4, H4C5, HDAC7, HDHD3, HES1, HEXIM2, HMGA2, HNF1A, HNF1B, HNRNPF, HNRNPL, HNRNPUL1, HOXC11, HOXC5, HS3ST1, HSD17B2, HSPG2, ID1, ID2, IER2, IER3, IER5L, IFFO2, IFNGR1, IFRD1, IGFBP4, IGFL4, IL20RA, IL6ST, INF2, INSIG2, IRAG1, IRF1, IRF2BP2, IRF2BPL, IRS1, ISG15, ISL1, ITGA1, ITGA2, ITGA3, ITGA6, ITGB1, ITGB5, ITGB6, ITPR3, ITPRID2, IVNS1ABP, JADE2, JRKL, JUN, JUP, KCMF1, KCNE3, KLF10, KLF3, KLF5, KLF6, KMT2E, KPNA7, KRT15, KRT18, KRT19, KRT20, KRT8, KRT80, LACTB2, LAD1, LASP1, LBR, LCN2, LEKR1, LGALS3, LGALS4, LGR4, LIMA1, LIPG, LIPT2, LMNA, LMO4, LPIN2, LPP, LRATD2, LRP5, LRRC1, LYZ, MACC1, MAL2, MAML2, MAML3, MAP3K5, MAP3K8, MAP7, MARCKS, MAT2A, MBNL1, MBOAT7, MCFD2, MECOM, MEIS2, MET, METTL27, MGLL, MICAL2, MIDEAS, MKKS, MKNK2, MLEC, MLLT3, MLPH, MPST, MTAP, MYC, MYH9, MYL12A, MYL12B, MYO10, MYO1E, MYOM3, NAALADL2, NAIF1, NCOR2, NECTIN2, NEDD4L, NEDD9, NET1, NFIA, NFIB, NFKBIZ, NGEF, NGRN, NHERF1, NHS, NHSL1, NHSL3, NIBAN2, NR2F2, NR4A2, NRIP1, NT5E, NTSR1, NUDT22, ODC1, ONECUT2, P4HB, PADI1, PANK3, PAQR5, PARD6B, PATL1, PCBP1, PCDH1, PCED1B, PDGFC, PDLIM5, PDXK, PDZD8, PEDS1, PEDS1-UBE2V1, PELI1, PELO, PFDN4, PGCKA1, PHLDA1, PIK3C2B, PIK3R1, PITPNC1, PKDCC, PLA2G6, PLAAT2, PLAAT3, PLAAT4, PLAGL2, PLAUR, PLCD3, PLD1, PLEKHA7, PLEKHG6, PLK2, PLK3, PMEPA1, PNPLA2, POFUT1, POLR1G, POLR2L, POU2AF3, PPA1, PPARG, PPFIBP2, PPP1R13L, PPP1R14B, PPP1R15B, PPP1R1B, PRDM10, PRKAA1, PRMT2IP, PRR15, PRR5L, PSMD12, PTMA, PTP4A2, PTPRJ, PTPRK, PTPRO, PYGB, RAB11A, RAB20, RAI1, RAPGEF3, RASSF10, RASSF3, RASSF6, RBM47, RHOF, RIN2, RND3, ROCK2, RPL21, RSPH1, RUNX1, RUNX2, S100A10, S100A3, S100A4, S100A5, S100A6, S100P, SAE1, SAMD12, SCARB2, SCEL, SCNN1A, SEMA3C, SEMA4B, SEPTIN10, SEPTIN9, SERINC5, SERPINB1, SERTAD2, SETD1B, SGK1, SH2D6, SH3BGRL2, SH3KBP1, SH3PXD2A, SH3RF2, SH3TC2, SHH, SIK2, SINHCAF, SIRAL2, SLC12A2, SLC12A7, SLC16A5, SLC19A2, SLC1A1, SLC1A5, SLC25A25, SLC25A45, SLC2A1, SLC37A1, SLC39A10, SLC40A1, SLC45A4, SLC7A11, SLC9A8, SLITRK6, SLX4IP, SMAD3, SMAD6, SMAD7, SMOX, SMUG1, SNTB1, SORL1, SOWAHC, SOX9, SP1, SP5, SPATA20, SPATS2L, SPEN, SPINT1, SPINT2, SPRED1, SPRED2, SPRY1, SPRY2, SPRY4, SPTBN1, ST14, ST3GAL1, ST3GAL2, ST3GAL4, STAG2, STARD3, STIM2, STK17B, STK24, STK39, STX10, STX3, SUCO, SULF2, SULT2B1, SYBU, SYPL1, TANK, TBL1XR1, TCF21, TCF7L2, TEAD1, TENT5B, TFPI, TGFA, TGFBR2, TGIF1, TINAGL1, TJP2, TM4SF1, TM4SF4, TMBIM1, TMC1, TMC5, TMEM123, TMEM139, TMEM51, TMEM54, TMEM63A, TMSB10, TMUB1, TNFRSF1A, TNFRSF21, TNFSF15, TNIP1, TNRC18, TNS2, TNS3, TNS4, TOB1, TOX3, TPM1, TRAK1, TRIB1, TRIB3, TRNP1, TRPT1, TSC22D1, TSEN2, TSEN34, TSKU, TSPAN14, TSPAN15, TSPAN4, TSPAN8, TST, TXN, UBAC2, UBE2V1, UGT1A10, UGT1A6, UGT1A7, UGT2B7, UGT8, USP3, USP40, VASP, VDAC1, VEGFA, VEGFB, VIPR1, VPS18, VPS37B, VSIG2, WEE1, WNT7B, WWP1, XBP1, XIAP, XKR9, XPNPEP1, YAP1, YIF1B, YWHAG, YWHAZ, ZBED5, ZBTB7C, ZC3H4, ZFAND5, ZFP36L1, ZFP36L2, ZKSCAN1, ZMIZ1, ZMYND8, ZNF217, ZNF518A, ZNF592, ZNF608, ZNF703, ZNF706, ZNF710, ZNRF3
Column: 41467_2024_50387_MOESM4_ESM.xlsx-HT29-gene_names

Genes (420): ABTB2, ACOX2, ACSL5, ACSS1, ACTN4, ADD3, ADGRG1, AGAP1, AKAP1, AKIRIN2, AMOTL2, ANXA4, AP2S1, AP3S2, APCDD1, APOLD1, ARF6, ARHGAP18, ARHGAP6, ARHGEF12, ARHGEF16, ARID1A, ARID1B, ARL14, ARL4A, ARPIN-AP3S2, ARRDC3, ASAP2, ASCL2, ATF7IP, ATP1A1, ATP1B1, ATP2C2, ATP5F1E, ATP5PD, ATP9A, AURKA, AXIN2, BAHCC1, BAMBI, BCAR1, BCAR3, BCAS1, BCL2L1, BCL9L, BHLHE40, BIRC2, BMP4, BMP7, BZW1, C1GALT1, C5orf52, C9orf152, CALM2, CAP1, CASP2, CASZ1, CCDC183, CCDC82, CCND1, CD2AP, CD46, CD9, CDC14B, CDC42EP4, CDCP1, CDKN1B, CDX2, CEACAM1, CEBPB, CEMIP, CFAP61, CFLAR, CGN, CLDN3, CLDN4, CLIC5, CLIP2, CMIP, COX19, CPEB4, CRNKL1, CSNK1A1, CSTF1, CTCFL, CTSZ, CUEDC1, CUX1, CXCL2, CXorf38, CYP24A1, DACH1, DDIT4, DDX3X, DENND3, DGKD, DHRS3, DIO3, DPYSL2, DSC2, DTX4, DYNLRB1, EFNB2, EGFR, EHD4, EIF1, EIF6, ELF3, EMP2, ENC1, EPB41L2, EPB41L4B, EPCAM, EPDR1, EPS8L3, ERCC6L2, EREG, ESRP2, ETS2, ETV6, EVA1C, EVX1, FAT1, FLNB, FMN1, FNBP1L, FOSL2, FOXQ1, FURIN, FUT4, FZD10, GADD45A, GADD45B, GADD45G, GCLC, GGH, GLCE, GPA33, GPATCH1, GPRC5A, GRHL2, GRHL3, GRM8, GSE1, GSG1, GSK3B, GSN, GSS, H2AP, HAPSTR1, HAS2, HES1, HNF1B, HNF4A, HNRNPA3, HOXA1, HOXA10, HOXA11, HOXA13, HOXA5, HOXA6, HOXA7, HOXA9, HOXB3, HOXB4, HOXB6, HOXB8, HOXB9, ID1, ID2, IER2, IER5L, IFRD1, IGFL4, IL20RA, IL4R, INAVA, INPP5D, INTS8, IRF2BP1, IRF2BP2, IRS2, ITGA6, ITGB1, ITGB4, JADE2, JRKL, KCMF1, KCTD2, KDM8, KIF16B, KLF10, KLF12, KLF3, KLF4, KLF5, KLF6, KMT2E, KRT19, KRT23, KRT8, LAD1, LAMB3, LBR, LGALS3, LPXN, LRATD1, LRATD2, LRP5, LSG1, LSM7, MACC1, MAGI3, MAML2, MAML3, MAN1A1, MAP7, MAT2A, MDH2, MDM4, ME3, MEF2D, MET, MICAL2, MKKS, MKLN1, MKRN1, MLPH, MNT, MPZL3, MRPL48, MSI2, MYC, MYH7B, MYO10, MYO1E, NAIF1, NEBL, NELFCD, NEURL1B, NFAT5, NFE2L2, NFE2L3, NGEF, NHSL1, NKD1, NR1D1, NR2F2, NR4A2, OSER1, OXR1, PADI1, PARD6B, PATL1, PCBP1, PCK1, PDSS1, PEDS1, PEDS1-UBE2V1, PERP, PFDN4, PFKFB2, PHLDA1, PHLDA2, PIGU, PIK3C2B, PIWIL1, PLAGL2, PLD1, PMEPA1, POFUT1, PPARG, PPP1R1B, PPP1R3B, PRDM1, PRDM10, PRELID3B, PRKAB1, PRMT2IP, PRR15, PRR5L, PRSS23, PTGES, PTMA, PTPRG, RAB11A, RAB20, RAB22A, RAD51B, RAPGEF1, RESF1, REV3L, RHOU, RND3, RNF32, ROCK2, RORA, RPP14, RRM2, RTN4, RUNX1, RUNX2, S100A10, SAE1, SALL4, SAMD5, SATB2, SCNN1A, SEMA3C, SERINC5, SERTAD2, SESN3, SGPP2, SH3BGRL2, SH3BP4, SH3KBP1, SH3RF2, SH3TC2, SHH, SLC12A2, SLC16A5, SLC1A5, SLC20A1, SLC20A2, SLC25A25, SLC2A8, SLC30A1, SLC39A10, SLC67A1, SLC7A6, SLC9A8, SLX4IP, SMAD3, SMAGP, SMG7, SMIM19, SMPDL3A, SNORC, SNTB1, SORL1, SP3, SP5, SPATA20, SPO11, SPPL2B, SPRED2, SPRY2, SPRY4, SPTBN1, SREBF1, SRSF1, SRSF8, ST3GAL4, STAG2, STT3B, STX10, STX16, STX3, STYXL1, SUCO, TCF7L2, TEAD1, TEP1, TGFA, TGFBR2, TINAGL1, TJP2, TLNRD1, TMEM106B, TMEM139, TMEM141, TMEM51, TMSB10, TMSB4X, TNFRSF21, TNFSF15, TOB1, TOX2, TPM1, TRIB1, TRIM2, TSC22D1, TSEN2, TSKU, TSPAN8, TTC19, TXN, UBE2B, USH1C, USP3, USP6NL, USP9X, USPL1, VAV2, VAV3, VDAC1, VEGFA, VIL1, VIPR1, WWP1, XBP1, YAP1, YOD1, YWHAZ, ZBED5, ZBP1, ZBTB7A, ZC3H4, ZCCHC14, ZFP36L1, ZFP36L2, ZFP91, ZMYND8, ZNF217, ZNF367, ZNF703, ZNF706, ZNF710, ZNRF2, ZSWIM7
Column: 41467_2024_50387_MOESM4_ESM.xlsx-HT55-gene_names

Genes (694): AASDHPPT, AATF, ABCC5, ABHD17B, ABHD17C, ACACA, ACOX3, ACSS3, ACTG1, ADAMTS19, ADI1, ADM, ADRA2C, ADRB1, AGAP1, AGO2, AIMP2, AKAP9, AKIRIN2, AKR1C1, AKR1C2, ALDH1A1, ALDH2, ALDH3A1, ALYREF, ANAPC11, ANKRD39, ANO6, ANP32A, AP2S1, AP3M2, APCDD1, APP, ARHGAP1, ARHGAP8, ARHGDIA, ARID1A, ARID1B, ARID2, ARL15, ARL4A, ARL4C, ARPC5L, ARPIN-AP3S2, ASPH, ASPSCR1, ATF7, ATG101, ATP1B1, ATP5F1B, ATP5ME, ATP5PD, ATPSCKMT, AUTS2, AXIN2, BAD, BAG4, BAHCC1, BAMBI, BCL2L1, BCL6, BCOR, BLOC1S4, BOD1, BOD1L1, BRD4, BRD7, BRD9, BTG1, BUD31, C12orf57, C1GALT1, C2CD3, C2CD5, C5orf15, C9orf85, CAD, CADM1, CASZ1, CAVIN2, CBX3, CCDC40, CCDC82, CCNL1, CCT5, CCT6A, CD44, CDH2, CDK5R1, CDK6, CDK8, CDKN1B, CDKN2A, CDKN2B, CDR2L, CEBPD, CELF2, CEMIP2, CEP152, CEP290, CEP57, CERS6, CHD2, CHD7, CHL1, CHMP4C, CHN2, CHST11, CIRSR, CIT, CLCN2, CLDN11, CLOCK, CLRN3, CLTC, CNNM2, CNNM4, COA4, COA6, COQ8A, COX7A2, CPA5, CSK, CSNK1D, CSRP2, CSTB, CTNND1, CYB5D1, CYTH1, DARS1, DBN1, DCAF17, DCPS, DCSTAMP, DDIAS, DGKA, DHRS3, DIAPH3, DISC1, DKK2, DLG1, DLX5, DNAAF5, DOCK4, DONSON, DPYSL3, DSP, DUSP1, DUSP14, DUSP4, DYNLL1, ECT2, EIF3J, EIF4A2, EIF4E, EIF4G1, EIPR1, EML4, EMP2, EMP3, EMSY, ENSA, EPCAM, EPHX1, EPS8, ERCC4, ERCC6L2, ERP29, ESRP2, ESYT2, ETV1, ETV6, EWSR1, EXOSC7, EXPH5, FADS2, FAM120A, FAM120AOS, FAM135A, FAM181B, FAM43A, FAM47E, FAM76B, FAM89B, FANCA, FDFT1, FGF19, FGF3, FGFR1, FIS1, FKBP10, FKBP2, FKBP9, FLII, FMNL2, FNDC3A, FOXA1, FOXA2, FOXH1, FOXJ2, FOXN3, FOXP1, FOXQ1, FRY, FSCN1, FZD1, FZD10, FZD8, G3BP1, GADD45G, GATAD1, GDAP1, GGA3, GGH, GLCE, GLRX5, GLUL, GNAI1, GNB2, GNB5, GOLIM4, GOLPH3, GPR137, GPR155, GRAMD2B, GRB7, GRHL2, GRK6, GSE1, GSK3A, GSK3B, GTF2A1, H1-2, H1-4, H2AC18, H2AC19, H2AJ, H2BC5, H3C14, H3C15, H4C16, HAS2, HBS1L, HDAC4, HDDC2, HDLBP, HEY1, HHAT, HIPK1, HMGN4, HMGXB3, HNRNPA2B1, HOMER2, HOXA1, HOXA6, HOXA7, HOXA9, HOXB7, HOXB8, HOXB9, HS2ST1, HSP90AA1, HSPA4, HSPA8, HUNK, ICE2, ICOS, ID1, ID2, ID3, IER2, IFRD1, IFT70A, IGF1R, IL1RAP, IMP4, IPO7, IRF2BP2, ITPKB, JRKL, JUP, KAZALD1, KBTBD2, KBTBD3, KCNE3, KCNH8, KCNMA1, KCNS3, KCTD2, KITLG, KLF10, KLF13, KLF3, KLF4, KLF5, KLF9, KLHL25, KLHL29, KLHL42, KMT2E, KMT5A, KREMEN1, KRT23, LAMC1, LAPTM4A, LASP1, LEF1, LFNG, LGALS3, LIFR, LIN7A, LIPT2, LMBRD2, LRATD2, LRBA, LRP5, LRRC14, LRRC45, LRRC49, LRRC8D, LRRK1, LSG1, LSM1, LSM5, MACROH2A1, MAFG, MAML3, MAP2K1, MAP3K12, MARCHF6, MARCKS, MARCKSL1, MARVELD1, MB21D2, MBTPS1, MCL1, MCTP2, MDM4, ME3, MED17, METAP1, METTL8, MEX3B, MIEF2, MLEC, MLLT3, MMD, MOB1A, MORC3, MORN5, MPZL1, MRFAP1L1, MRPL13, MRPL36, MRPL48, MRPS7, MRRF, MSANTD4, MSI1, MSI2, MSRB2, MSRB3, MSX1, MSX2, MTBP, MXD3, MYC, MYL12A, MYL12B, MYL5, MYO10, NAA15, NAA20, NAA38, NADK, NAIF1, NDUFA11, NDUFA8, NDUFC1, NDUFS6, NELL2, NFIB, NIPBL, NKAIN3, NKD1, NKD2, NMNAT3, NOTUM, NQO1, NR2F2, NR4A2, NRCAM, NSMAF, NSMCE4A, NTMT1, NTPCR, NUP85, ODAD1, ODC1, ORC1, OTOP1, OTUD6B, OTUD7B, P3H4, P4HB, PAAF1, PAM, PANX1, PATJ, PAWR, PCBP1, PCDH18, PDAP1, PDCD10, PDE5A, PDK3, PDXK, PEG10, PERP, PFN3, PGD, PHF2, PIGP, PITX1, PLCB3, PLEKHA1, PLPP3, PMS2, POLR1A, POLR2H, POP7, POU2F1, POU3F2, PPFIBP2, PPIL2, PPM1L, PPME1, PPP1CA, PPP1R14B, PPP1R2, PPP1R9B, PPP3CC, PRCP, PRDM1, PRDX6, PRICKLE1, PRICKLE3, PRKACB, PRKAR1B, PRKD3, PROSER2, PROX1, PRP4K, PRPF38A, PRR14, PRR15, PRR7, PRSS23, PSEN2, PSMG4, PSPH, PTCD3, PTCH1, PTGFRN, PTHLH, PTK7, PTMA, PTMS, PTPN14, PTPN6, PTPRE, PTPRO, PUF60, PUM1, PXDC1, PYCR1, PYM1, QPCT, RAB6A, RAC3, RALBP1, RANBP3, RAPGEF1, RASL11B, RBM18, RBM8A, RBP1, RC3H2, RCN2, RDH10, RECQL4, RELL1, RERE, RHBDD3, RHEB, RHEBL1, RHOB, RND3, RNF220, RNF32, ROBO1, RPA3, RPL41, RPL7, RPRD2, RRAGA, RRP1, RSBN1L, SACK1H, SARAF, SASH1, SCAND1, SCARB2, SCN3B, SCNN1A, SCRIB, SCRN3, SDC1, SDR16C5, SECISBP2, SELENOF, SEMA4C, SEMA5A, SEMA6A, SEPTIN9, SERINC5, SERPINI1, SETD5, SF3B4, SGCE, SH3BP4, SHB, SHH, SIAH2, SIK1, SIM2, SIX4, SKAP2, SKIDA1, SKP2, SLC1A5, SLC20A2, SLC25A1, SLC25A10, SLC25A13, SLC25A25, SLC35F5, SLC38A1, SLC38A2, SLC39A10, SLC7A1, SLC7A11, SLC7A6, SLC9A2, SLC9A4, SMAD1, SMAD6, SMYD2, SNAPC3, SNRPG, SNTB1, SNU13, SORBS2, SORBS3, SORL1, SOX13, SOX2, SOX4, SP5, SP8, SPEN, SPRED1, SPRY4, SREBF1, SREK1, SRP9, SRSF9, ST6GAL1, STARD3, STIP1, STOX2, STUB1, STX10, SUPT4H1, SYK, SYT1, SYT7, TACSTD2, TADA2A, TARBP2, TARS1, TARS2, TBC1D10C, TBC1D16, TBC1D2, TBL1XR1, TBX2, TBX3, TCF12, TCF4, TFAP2A, TGIF1, THAP10, TIGD6, TIPARP, TIPIN, TKT, TLE3, TLR4, TLR6, TMCO1, TMEM116, TMEM163, TMEM44, TMEM63A, TMEM88, TMOD3, TMPO, TMTC3, TNFRSF11B, TNFRSF19, TNIK, TNRC18, TNRC6B, TP53RK, TPD52L1, TPX2, TRA2B, TRAPPC12, TREX1, TRIB1, TRIB2, TRIO, TRIP13, TRMT44, TRPM3, TRPS1, TSC22D1, TSKU, TSPAN12, TTC3, TTC39C, TTC9, TTLL7, TXNIP, UCK2, UGT1A5, UGT1A6, UGT1A7, UNC119B, USP25, USP3, USP40, VCAN, VDAC1, VEGFA, VEPH1, VGLL3, VGLL4, VMA22, VMAC, VWA2, WARS2, WDR20, WFS1, WSB1, XBP1, YWHAG, YWHAZ, ZBED5, ZBTB45, ZC3H10, ZC3H4, ZDHHC3, ZFAT, ZHX2, ZMAT4, ZNF184, ZNF205, ZNF213, ZNF217, ZNF277, ZNF408, ZNF462, ZNF497, ZNF503, ZNF552, ZNF584, ZNF703, ZNF706, ZNF775, ZNF785, ZNRD2, ZNRF3
Column: 41467_2024_50387_MOESM4_ESM.xlsx-LK2-gene_names

Paper: PMC11271278 (part 3 of 5)
